Paper: PMC9599891
Source: Rummagene, which extracts columns of genes from supplementary tables. Genes are given as human symbols even where the study used another organism, and not in the table's order.

Column: cancers-14-04968.pdf-0-Unnamed_0
Genes (7): ENO1, MMP21, MUC1, MUC4, NPM1, PHOX2B, VIM
